Paper: PMC12804133
Gene lists read by software from the paper's tables and supplementary files (Rummagene). Names were converted to human gene symbols, whatever the organism studied; row order is not kept.

Column: mmc3.xlsx-Table_S3_human_epithelial_marke-Unnamed_1
Genes (1459): MT-ND4L, HSPG2, ATP13A4, NFKBIZ, RPS20, CTSD, CTTNBP2, EYS, IGFBP1, ARHGEF28, CDC37L1, FGA, EFNA1, LIPC, TRIM2, ABCC1, HSPH1, STK4, CFHR2, PECR, DNAJB1, ARHGAP10, CELF2, RREB1, SERPINF1, IPO7, PCNX2, ARG1, TES, MT-ATP8, MAP4K4, FER, SLC9A9, PRAG1, TAB3, RASSF8, SULT1C4, ETFDH, KCNJ15, MST1, RPS16, SUPT3H, AKAP12, ZFPM2, DOCK2, MYO1D, ODF2L, HAL, GLT1D1, VEPH1, MYH9, FOS, SRD5A1, KDM6B, DNAAF9, PTBP2, PXN, SMAD1, NOSTRIN, NFKBIA, CBLB, RPS5, ST6GALNAC3, TBC1D4, JUN, NTN1, ONECUT1, ACSL1, KMT2E, RAD54L2, MYRIP, VCAN, ITGAV, JARID2, ACOT12, ENPP2, GAREM1, MTARC2, APP, KLF9, TMT1A, TRMT9B, ZNF33B, FMO3, SNED1, SEC14L1, MCL1, CDK6, IQGAP1, BAZ1A, MT-ND4, FNBP1, ACTG1, MET, RNF149, GPRIN3, MT-CO1, HIF1A, LRCH1, SERPINC1, RNF19A, GPLD1, LIMCH1, MUC6, HPD, NPC1, FOXN3, KCNH8, CALCRL, CNTN4, MAP4K3, NNMT, ASB3, MLXIP, MAML2, DNAH7, FRMD4A, TACC1, MYO16, GULP1, NOTCH4, WDR26, PFN1, ABCA1, AOX1, PLGLB1, FBXL2, AHSG, GALNT18, TMOD1, VGLL4, APOC3, NID1, HSPA5, SLC17A4, PTMS, ADGRA3, GRIP1, IFNGR1, CFTR, HLA-A, IGFBP2, CEMIP2, C6, EIF4A2, NLGN4Y, BHMT, SEL1L3, RPL18A, TANC2, USP13, RBMS1, CSGALNACT1, SIPA1L3, SMURF2, SLC2A9, RPL13A, ROBO2, TCP1, DNAH5, DLC1, ABI1, STK39, SERPINE1, CES2, ANXA2, SERPINA10, PHIP, SASH1, ALDH8A1, SEMA3E, SLC28A1, ABHD2, SSBP3, ZNF83, PIGN, CPSF6, ARAP2, LLGL2, DHCR24, USP12, NCOA7, ACER3, RALYL, GAS2, ANKRD36, ULK4, B4GALT5, FHIP1A, UROC1, MYRF, RPS2, RARRES2, SLC25A13, SAMD12, IL18, TMEM51, THADA, CD99, RNF38, DNAH11, P4HB, MAT1A, MT-CO3, HSPB1, RPRD1B, FGG, OSBPL3, PC, GBE1, KIAA0825, RPL28, MTCL1, BICC1, ZFP36L1, SEC16B, CLEC16A, AGXT, C4BPB, PTAR1, PRKCH, PLPP1, CYP4F12, CANX, SSBP2, DYNC1H1, CYP4F3, PABPC1, CPN1, RAPH1, SLC19A2, ZNF704, HSDL2, BAG3, PREX2, SPATA6, SMOC1, MYO10, SVIL, SERPINA3, HECW2, ZNRF3, HIVEP1, RPS25, RPL17, MTSS1, ALDH1L1, ARHGAP31, GCH1, SAA4, PPP2R5C, SH3BP4, COL4A2, FAM20C, SLC22A3, NR6A1, MCF2L, NEDD9, DOCK8, ADD1, CRY1, ADCY9, GNB1, NCAM1, ACAP2, CREB5, PPP3R1, TGFBR3, CYP3A43, RERE, SEMA6A, SH3YL1, SREBF2, ARFGAP3, CYP3A4, PPA1, MLLT3, FNBP1L, KLF13, NRP2, ARID4A, P4HA1, ITIH1, STX18, PPP1R13B, LPA, ABHD3, NBPF11, PDE7A, GCFC2, GRHL2, SLC44A1, NOP58, ATP2B4, HAO2, PTPRD, CSTPP1, LDHA, MLIP, SERPIND1, MTHFS, VIM, C8A, TNFAIP8, ACMSD, ENOSF1, RPL4, PPARG, C1R, PGCKA1, NDST1, MAP3K21, PITPNB, MLXIPL, FBP1, BANP, LAMP1, CTBP2, UBC, STOX2, AFG2A, SLC27A5, CFB, PMEPA1, DYNC2H1, SFXN5, SAA1, ZNF462, IL32, RPLP1, PPARGC1A, GLDC, PRKD1, SLC22A10, CASP4, ALDH1A2, LRRC7, IGF1R, CATSPERB, PCNX1, WDR72, MT-ND5, CARMIL1, SLC22A1, SLCO3A1, ME3, SAT1, SLC4A7, TM4SF4, ZC3H13, AKT3, TNFRSF10D, TTC39C, DDX21, HSPA8, CHLSN, SOX5, PPARA, PROM1, GADD45B, PTK2, CFHR4, PON1, GPT2, ADAMTS2, EEF2, STAB2, ADAMTS17, SDC1, SLC22A25, ACADL, CA2, RELCH, IARS1, UBB, SEPTIN9, ADH1B, PLSCR4, PRG4, PLCL2, RPL29, CNOT6L, MBL2, AR, ARHGAP21, KPNA4, DHX15, PSAP, ZEB2, KLHL29, HIBADH, RPS15, STAT3, FYN, PER2, SDC2, RPS27A, MTHFD2L, FRMD4B, SLC38A4, KMO, TENM1, ICA1, PITPNC1, MAOA, SESTD1, SLC22A9, ARID5B, UGT2B4, RPL8, RALGPS1, PRKAG2, SOX6, FLT1, IFI16, DENND5A, ALDH3A2, ASAP2, ATP9A, MYLK, SLC8A1, AKAP13, SULF2, GK, VNN1, CACNA1D, GMDS, LDLR, PROS1, HMGB1, PAH, CTSB, A1BG, CYP2C8, GRAMD4, APOC1, DHX9, SPATS2L, EXOC6B, ZEB1, APBB1IP, AMOTL1, PRICKLE2, CAP2, MACC1, AGBL4, MEIS2, SLC38A1, TMEM45A, KLF12, RANBP17, MID1, C2CD5, FAM135A, HINT1, CD59, RPL21, ADAM10, PPP1R10, SLC16A7, MAP3K5, DHODH, ATF7IP, AKR1B10, ITGB5, MT1X, AFF3, MT-ND2, LMNA, SERPINF2, ORM1, CERS2, HPX, PDE4DIP, RPL18, CYFIP2, SLC25A18, CPT1A, TENM2, PPP2R5E, EPS8, C2, GYS2, PSMA1, SF1, DOCK1, NRP1, GNA14, HIPK2, SMAD3, MME, SIMC1, ARHGAP24, PCLO, GREB1L, C8G, CNST, CRIM1, IL1RAPL2, TESC, SLC39A14, NR1I2, TUBB6, ACSM2A, GRHPR, NALF1, SCTR, ASS1, APBA1, CTNNA1, ZBTB38, CLDN1, ANXA4, C1S, STK17B, CYP2B6, GPHN, CYRIB, BBS9, CHSY3, HOMER2, ABCC9, SULT2A1, TOX3, C5, TXNRD1, PGM1, RPSA, VPS37B, RPL12, PLCB1, ANXA5, SPRED1, MT-CYB, GCKR, KRT18, FURIN, SLCO1B3, MYOM1, ANGPTL3, IGF1, RXRA, PPIB, ITGB8, STOM, GLS, TBC1D1, TMBIM6, SRGAP1, VAV3, MAP3K3, AZGP1, RIC8B, RPL34, CYP2C9, PDE8A, SAMD5, PROZ, ANKRD44, YTHDC1, CTNNA3, ACSM2B, CLMN, TDO2, RAD9A, C3orf52, PDGFD, MT-ND6, CAT, RGN, FGL1, PRLR, RSF1, IVNS1ABP, PIK3R1, TMEM63A, PDE5A, DUSP16, CDO1, DHTKD1, ATF7IP2, PTGES3, CCNH, MT-ATP6, PTPRB, AMDHD1, ARPC1B, ORMDL3, TNFSF14, ALB, UBASH3B, ACSM5, SERPING1, PTPN14, PAM, SLC38A3, LRIG1, RPS28, CYP2D6, TOP1, ABCG1, PHC2, MAP2K3, G6PC1, ZDHHC14, SORL1, RPS23, SIK2, MTHFD1L, PNRC1, RHOB, ADAM9, KCNJ16, TMEM255B, HRG, ACAD11, GOT1, OSBPL11, RAB3IP, TNFRSF12A, RAPGEF1, TCAF2, RPL11, SH3RF2, WLS, UTRN, PID1, LAD1, PLCG2, FMNL2, ORC2, CCND3, DNAJA1, FTH1, RASA2, RRAS2, ST3GAL6, AUTS2, AGTR1, MACROH2A1, TAT, SPAG16, NFIB, WDR11, FGD6, UGT2B7, DPP10, CP, RBMS3, F5, DOCK9, CNTNAP3B, USP9Y, AKR1D1, WNK2, DDR2, PBX1, GLIS3, ZNF385B, AUH, HNF1B, MCTP2, SH3PXD2A, ABCA9, DMGDH, ERBB4, ADRA1A, NOS1AP, RPH3AL, INTS10, ADAMTSL3, TPRG1, ACSL3, EGR1, PLIN5, TNFAIP2, MT-ND1, ITGA1, LONRF3, CFHR1, BAIAP2L1, STX12, PACSIN2, ADAM19, RPL27A, CTDSPL, PTPRC, RIF1, HSD11B1, HSP90B1, BCKDHB, EZR, AFM, ABCA6, CYP2C19, ETV6, FMO4, SNX29, NAALADL2, CDK17, SNTB1, FMN1, PLD1, AKAP7, PON3, PPIA, HIVEP3, PPP1R12B, ASL, PRKG1, ALAS1, COX4I1, ADH6, TCF4, MOB3B, CYP4A22, COL4A1, KCNMA1, DMXL2, CSPP1, WDR59, RPL26, DPYS, FXR1, SLC47A1, RFX3, TIA1, USP31, TJP2, SORBS1, SNRK, SLC44A3, ELF3, MOCOS, RARB, WSB1, CPNE8, LEAP2, DAPK1, CTH, BCL2L1, SLC25A3, IGFBP4, CHST9, UBE2D2, ACTR3, CPB2, SNX9, MCU, SGPP2, EPAS1, PLSCR1, AFAP1L1, HSPE1, EVL, TPM1, ELL, PPFIBP1, HSD17B6, ACACB, ELOVL7, OCLN, GLYATL1, LRG1, FRY, PALM2AKAP2, CASTOR2, MAP2K1, UPB1, IGFBP7, THSD7A, JAG1, BMPR2, ESRRG, ARSB, EHD4, RFTN1, C12orf75, ARHGEF18, DDX17, NCK2, RAB11FIP1, A1CF, FNBP4, FGB, CALD1, ATP8B4, PIAS1, SLMAP, TNFRSF19, ADRA1B, RAP1A, PTPRM, NAT1, CCSER1, BMAL2, STK40, ADGRL3, ERN1, FOXO3, ELL2, ITFG2, CD2AP, WBP1L, RPS17, EBNA1BP2, SLC31A1, CD302, HPR, MSI2, DSCAML1, APOH, FRAS1, CYP8B1, ZFAND5, DOCK10, CNTLN, PARP8, TTN, PRSS22, BAIAP2, ENTPD5, PZP, ZBTB16, RPL10, TMSB4X, FABP1, PDIA4, PAWR, ARNT2, TNFRSF10B, C4BPA, PTPN13, ARHGAP15, DNAJB6, MAGI2, STAT1, TRAF3, YES1, C8B, BICD1, ASPH, PCNX4, RAPGEF4, NAMPT, RASGEF1B, PCSK6, RPS6, APMAP, DYSF, CEP112, HSPA4L, CORO1C, CACYBP, HDAC9, MRC1, CLDN14, ZSWIM6, ABTB2, RPL6, ABCB1, CHST4, EPB41L2, SYT7, KIF12, PDGFC, SLCO2B1, BAAT, FLRT2, RPS6KA2, ATOSA, FRRS1, TNS3, ADGRG7, LDB2, SHANK3, LEPR, BHMT2, RPS6KA3, TIAM1, ITPR2, PRKN, RAD51B, RELN, MASP2, LAMP2, MBNL1, SH3BGRL, RPL7A, WDFY3, ASAP1, TMSB10, UAP1, CAMK1D, ERRFI1, ADCY1, HSPA1B, IFITM3, SLC41A3, RAB27A, FAT1, POF1B, MREG, STK33, EEF1D, CFAP221, MGAT5, ABAT, PRDX6, EGFL7, RCOR3, FTL, CDHR3, GPX3, PTPN1, RBFOX2, FOCAD, PCSK5, PDE9A, RBM47, GAPDH, RAB8B, NUPR1, MPRIP, ITGA2, SLC1A2, ACOX2, ARK2C, AQP9, CDR2, RPL36, NADK2, RNF217, RPS9, GATM, SSH2, TBCA, PKD2, CASK, SLC20A1, INPP4A, RTN4, HYDIN, LAMC1, SFMBT2, EFHD1, MRTFA, F9, TF, DNASE1L3, SPSB1, ADD3, FIGN, ABCC4, C3, CYP2A7, PLIN2, DNAJB4, RFX2, TMTC2, RPL37A, RIN3, HLF, NEBL, ALDH4A1, TPT1, SH3BP5, HSP90AB1, SAA2, ATG7, PIWIL4, CYP2E1, LDLRAD4, MAN1C1, F13B, ACAT1, SELENOP, PLPP3, VCL, GOLM1, RPL9, CLIC6, MDM2, PPARD, CDH1, CPED1, RASAL2, EIF4A1, NUGGC, YPEL2, ANXA11, RB1, MT1G, KLF6, FKBP5, TEX9, CFHR3, AGMO, TP53BP2, PSD3, RPL35, CYTH1, CALR, GABRE, MAST2, SLC9B2, PLXDC2, ARHGAP26, EPB41L4A, DOT1L, THSD4, F2, SELENOI, RPL3, FN1, FNIP2, DUSP1, FMO5, SIPA1L1, B2M, ORM2, SMURF1, SEMA4B, GDA, PIP4K2A, DNMBP, SPAG9, RPS8, GABARAPL1, FOSL2, FBXL7, WARS1, BLNK, EXT1, PEBP1, HSPA1A, SCP2, HMGCS2, MYO6, SLC66A2, PELI1, INSIG1, FLI1, ENO1, ZNF780B, FGF13, HIVEP2, CDC14B, STAB1, TOX2, EPHX2, XKR6, GOLM2, PHF21A, PDE7B, RBP4, ANKRD36C, PDE3B, DOCK4, KRT8, RHOA, APOA2, ACTB, SEMA6D, ANKLE2, ZFAND2A, ILF3, TTR, EEIG1, ZDHHC21, APCS, ARHGAP42, RAP1GAP2, CECR2, ELOVL5, MTTP, CRYL1, PEPD, SLC7A2, TBL1X, CPM, AHNAK, ATM, ZMYND8, MARCHF3, PTBP3, SH3RF1, MAP1LC3B, SMC5, MIPOL1, ST6GAL1, UGCG, PBLD, NFKB1, MT2A, EHHADH, PARD6B, RASA1, ITGB1, SERPINA1, CYB5A, SCCPDH, CYP4A11, RAB11FIP3, FTCD, PPP2R3A, PLEKHG1, KCNT2, EVC2, H6PD, PDIA5, GAB2, MIB1, SORD, RPL13, A2M, ACTN4, ONECUT2, PLOD2, SLCO1B1, AKR1C2, NRG3, DPF3, SQSTM1, ABCC2, KRT7, TBC1D9, TLCD4, RPS14, HAO1, RPL19, SELENBP1, SFPQ, CRP, CAMKMT, ATP13A3, PHLDB2, KLF7, EIF1, RPL15, FAM107B, TEK, MAP4K5, MEF2C, KALRN, TM4SF1, RASEF, PAPSS2, SMCHD1, ATF5, XBP1, GNA13, GREM2, SCN9A, EVA1C, WDR43, RPS11, LAMA3, ATF3, SLC25A42, DAPK2, RORC, AGL, LYST, CTPS1, ABCB11, DGKH, CCN1, ELK4, YBX3, RPLP0, TFPI, NCKAP5, SDK1, SPP2, PAG1, ABCA8, ITIH4, PTGR1, FOSB, SLC4A4, MIDEAS, CPS1, BCL2, GPAM, RABGAP1, ERG, AKR1C1, RUFY3, WWTR1, RCL1, RNF152, MTHFD1, SLC25A47, CHORDC1, PEAK1, RASSF4, PTS, CHST11, ESR1, N4BP2L1, APOB, HNMT, APOC4, SLC25A37, CTNND2, RRBP1, ANK3, SMAP2, TMEM245, APOC2, TRA2B, BACE2, LRP6, FOXK2, RPL37, CFH, VTCN1, MAP2, KYNU, PFKFB1, ADGRL4, ETS1, EIF4G2, SLC25A15, MAT2A, ANKS1A, AGT, IQSEC1, APBB1, CCDC7, ATXN7L1, GC, RUNX1, GLYAT, SLC13A5, CAPN2, PIEZO2, MAPK10, CCDC198, TAF1D, ABCB4, ENAH, F11, MGAT4B, PPM1L, SYNE2, PDE4D, NACA, HGD, GFOD1, PPP1R3B, MYO5B, TGM2, CENPU, ZNF608, GPM6A, UGT2B10, TIAM2, GPATCH8, YWHAZ, ARHGEF3, GIPC2, TSKU, SH2D4A, MAN1A1, TSC22D2, NPAS2, GALNT2, FST, WWC1, SLC7A1, NEO1, CLU, CDH6, PPM1H, HSD17B13, G0S2, FCHSD2, NSUN6, PANK1, ZRANB2, CUX2, ALDOB, EFNA5, PCGF5, MT-CO2, AGO3, SYNJ2, DEFB1, APOE, DMTF1, HLA-E, GHR, PAQR5, DIP2C, ATP1A1, GRAMD2B, TBC1D19, HSD17B4, GPCPD1, CYP27A1, GNE, RPS7, ARHGAP12, PCK1, EVA1A, PTP4A1, JAZF1, ENPP1, RPS19, PARD3B, CDC42SE2, EPB41L1, SMARCA2, FOXO1, PPP1CB, ITIH2, NBEA, CD47, IQCK, AMBP, VPS41, MAP3K1, IER2, TEX2, AASS, TRIO, PKHD1, DCDC2, ANO6, UGP2, DTNA, NCEH1, LRRC28, PLS3, GLUL, RPLP2, TMEM181, ALCAM, SDS, ACSL5, GRK5, PACS1, VEZT, KNG1, KDM5B, SOD2, ITIH3, PPP2R2A, SGMS2, EHF, XDH, RPS12, NFATC2, PFKP, SYBU, FAM20A, CES1, SLC23A2, TC2N, PDE11A, SEPTIN7, FASN, PFKFB3, TNFRSF21, SHB, KANSL1L, DMD, TUSC3, STX7, NBPF12, SH3RF3, MYO9B, SLC12A2, THBS1, BDH1, ATR, PLXNA2, RTTN, ELOVL6, CA5A, KLKB1, SRD5A2, ITGA9, IGF2BP2, PHACTR2, MYOF, HSPD1, EPB41L4B, FARP1, GPAT3, JUND, IL1R1, SLC2A2, HAMP, MAN2A1, H3-3B, PPP1R9A, ARHGEF12, REPS1, HNF4G, PDLIM1, COBLL1, MT1E, ZNF438, F7, ASGR1, CCDC14, FBXL20, SLC35F3, PDIA3, SCD, EPHA6, SAMD4A, BCR, C9, SARDH, DTX4, VTN, HMGCS1, DEPDC7, FBXW11, ABCG8, CPEB4, IL1RAP, FGFR2, EEF1A1, PLG, ANXA3, SUGCT, FAU, APOA1, SLC5A1, SCD5, SPIN1, CYP2A6, RAB10, ST3GAL3, PRICKLE1, LAMC2, FGF14, BMERB1, TGFB2, MAST4, SLC27A2, AGO2, RPS18, EPHX1, HP, TPD52L1, ADH4, FAM171A1, PDS5B, LBP, ACSM3, ACADSB, TPST1, HSP90AA1
